Paper: PMC11766349
Gene lists read by software from the paper's tables and supplementary files (Rummagene). Names were converted to human gene symbols, whatever the organism studied; row order is not kept.

Column: ijms-26-00812.nxml-Table_2-Primer; ijms-26-00812.nxml-Table_3-Primer
Genes (5): SIRT1 SOD1 CYP2E1 IL6 SOD2
